Source: Rummagene, which extracts columns of genes from supplementary tables. Genes are given as human symbols even where the study used another organism, and not in the table's order.

Genes (6): FOXP1, CDYL2, ROBO1, DPP4, SP5, STAMBPL1
Column: 13148_2020_879_MOESM8_ESM.xlsx-Sup_Table_2A-Supplementary_Table_2A_CoBRA_primers_used_for_experimental_validation_of_methylation_status_of_candidate_genes
Caption: mice injected with control cells 6 weeks after the implantation both in LCSC1 (Fig. **4**)  Additional file 8:. Sup Tables

Genes (7): FOXP1, SP5, STAMBPL1, EHMT2, DPP4, CDYL2, ROBO1
Column: 13148_2020_879_MOESM8_ESM.xlsx-Sup_Table_2B-Supplementary_Table_2B_qRT_primers_used_for_experimental_validation_of_mRNA_expression_of_candidate_genes
Caption: mice injected with control cells 6 weeks after the implantation both in LCSC1 (Fig. **4**)  Additional file 8:. Sup Tables

Genes (5): SP5, DPP4, FOXP1, CDYL2, ROBO1
Column: 13148_2020_879_MOESM8_ESM.xlsx-Sup_Table_2C-Supplementary_Table_2C_qPCR_primers_used_for_carrying_out_QPCR_on_DNA_from_Chromatin_Immunoprecipitation_assay
Caption: mice injected with control cells 6 weeks after the implantation both in LCSC1 (Fig. **4**)  Additional file 8:. Sup Tables

Genes (7): STAMBPL1, CDYL2, PROM1, CD44, EHMT2, ROBO1, FOXP1
Column: 13148_2020_879_MOESM8_ESM.xlsx-Sup_Table3-Supplementary_Table_3_List_of_antibodies_used
Caption: mice injected with control cells 6 weeks after the implantation both in LCSC1 (Fig. **4**)  Additional file 8:. Sup Tables

Paper: PMC7302379
